Source: Rummagene, which extracts columns of genes from supplementary tables. Genes are given as human symbols even where the study used another organism, and not in the table's order.

Genes (19): AHCY, CD44, CDC25A, DHODH, ETV4, EZH2, FANCD2, GDF15, HELLS, KIF20A, NT5DC2, PARP1, PML, PRDX1, RRM2, SCD, SLC3A2, SLC7A11, SUV39H1
Column: main.nxml-Table_1-Ferroptosis_Elements

Paper: PMC12813574
